Gene lists read by software from the paper's tables and supplementary files (Rummagene). Names were converted to human gene symbols, whatever the organism studied; row order is not kept.

Genes (80): AGTR2, B2M, BAX, BCL2, BCL2L1, C3, CCL19, CCL2, CCL3, CCL5, CCR2, CCR4, CCR7, CD19, CD28, CD34, CD38, CD3E, CD4, CD40, CD40LG, CD68, CD80, CD86, CSF1, CSF2, CSF3, CTLA4, CXCL10, CXCL11, CXCR3, CYP1A2, CYP7A1, ECE1, EDN1, FAS, FASLG, FN1, GUSB, GZMB, HMOX1, HPRT1, ICOS, IFNG, IKBKB, IL10, IL13, IL15, IL17A, IL18, IL2, IL3, IL4, IL5, IL6, IL7, IL9, LRP2, NOS2, PGK1, PRF1, PTGS2, PTPRC, SELE, SELP, SKI, SMAD3, SMAD7, SOCS1, SOCS2, STAT1, STAT3, STAT4, STAT6, TBX21, TFRC, TGFB1, TNF, TNFRSF18, VCAM1
Column: v1.xml-Table_II-Unnamed_1

Paper: PMC5908745
